Paper: PMC4862411
Gene lists read by software from the paper's tables and supplementary files (Rummagene). Names were converted to human gene symbols, whatever the organism studied; row order is not kept.

Column: NIHMS680468-supplement-1.pdf-0-Matched
Caption: to publically available DIPG genomic data (n = 22 DIPG tumors with WES data; **Supplementary Fig. 1**)
Genes (10): ACVR1, EPHB6, H3-3A, H3C2, MDM4, MET, NTRK1, PDGFRA, PDGFRB, TP53

Column: NIHMS680468-supplement-1.pdf-1-Matched
Caption: to publically available DIPG genomic data (n = 22 DIPG tumors with WES data; **Supplementary Fig. 1**)
Genes (101): ACVR1, AJUBA, AURKA, AURKB, BIRC5, BORA, CDCA8, CDK1, CDK11A, CDK11B, CDK14, CDK16, CDK17, CDK18, CDK19, CDK2, CDK3, CDK4, CDK5, CDK6, CDK7, CDK8, CDK9, CLK1, CLK2, CLK4, CSNK1D, CSNK1E, DCLK1, DCLK2, DCLK3, DYRK1B, EPHB6, FLT3, GADD45A, GAK, GSK3A, GSK3B, H3-3A, H3C2, HDAC1, HDAC10, HDAC11, HDAC2, HDAC3, HDAC4, HDAC5, HDAC6, HDAC7, HDAC8, HDAC9, HSP90AA1, HSP90AB1, HSP90B1, HSPBAP1, HSPBP1, IGF1R, INCENP, JAK2, LCK, LIMK1, MAPK15, MAPK6, MAPK7, MAPKAPK2, MDM2, MDM4, MET, MST1R, MYLK, MYLK2, NTRK1, NTRK2, NUAK2, PAK1, PDGFRA, PDGFRB, PIK3CA, PIK3CB, PIK3CD, PIK3CG, PLK1, PPP1CA, PPP1CB, PPP1CC, PPP1R2, PRKACA, PRKD1, PRKD3, PSMB5, PSMB8, PTEN, PTPA, SRC, STK17A, STK36, SYK, TGFBR2, TP53, TPX2, TRAP1

Column: NIHMS680468-supplement-3.xlsx-Mutations_in_DIPG-Unnamed_3
Caption: 1. Clinical, histopathological and molecular characteristics of the cultures are summarized in Supplementary Tables 1–**2**
Genes (163): ABCA1, ACVR1, ADAMTS3, ALDH5A1, ALKBH7, ALMS1, ARHGAP15, ARID2, ARSF, ASB12, ASPM, ATN1, ATP1B2, ATRX, BCHE, BCOR, BRCA1, C7, CACNB1, CAVIN2, CDC16, CENPF, CEP162, CFAP61, CFHR4, CHCHD7, CHI3L1, CLK4, CLMN, CNGA4, COL6A3, CRIM1, CYB5D1, CYP4F3, DNHD1, DOCK2, DOP1B, DSP, DYNC1LI1, EGFLAM, EIF2A, ERC1, ESYT2, ETV5, FARSA, FAT1, FBLN7, FCHO1, FEM1B, FHL2, FRMPD1, GLUD2, GPR107, GSDMD, H3C2, HLA-DMB, HNF1B, HOXB13, HOXB6, IFT172, IKBKE, IPO8, IQUB, ITGAD, ITPA, JCAD, KCND2, KCNH3, KDM4E, KIF19, KLC3, KMT2A, KRT24, LAMA2, LGI1, LRP1B, LRP2, LRP4, LRP8, MCOLN2, METTL3, MTUS1, MUC13, MXRA5, MYBPH, MYC, MYO5B, MYSM1, MYT1L, NEB, NEURL1, NXPE1, OR13F1, OR4A16, OSBPL1A, OSR2, PABPC1, PADI1, PAMR1, PCDHA12, PCDHGA3, PCLO, PDK4, PDZRN4, PIMREG, PLEKHM1, PLXNA3, PNPLA6, POR, PPM1D, PRDM11, PRDM4, PSD, PSME2, PTPRD, PTPRG, PURB, PYGB, RASIP1, RNF123, RUMY2, SAMD9, SEMA6C, SETD2, SKAP1, SKOR1, SLC18A3, SLC22A1, SLC4A10, SLC9A2, SOX10, STAB1, SYTL4, TANC1, TEX14, TEX15, THBS4, TLL2, TMEM129, TMEM213, TOGARAM1, TP53, TRIOBP, TRO, TRPV2, TTC17, UBN1, UGP2, UMODL1, UNC13B, UPF2, VIM, WDR19, XIRP2, ZBED8, ZC3H13, ZCCHC12, ZMYM1, ZNF134, ZNF302, ZNF677, ZSCAN31, ZZEF1

Column: NIHMS680468-supplement-3.xlsx-Mutations_in_target_genes-Unnamed_3
Caption: 1. Clinical, histopathological and molecular characteristics of the cultures are summarized in Supplementary Tables 1–**2**
Genes (30): ACVR1, ATRX, BRCA1, CD276, CLK2, CLK4, COQ8B, CSF1R, DAXX, DIS3, EPHB6, FER, H3C2, HCK, IKBKE, LIMK1, LTK, MET, MYC, MYLK, PAK5, PAK6, PARP2, PIK3CA, ROCK1, SRMS, STK36, TP53, TRAP1, TTK
